Paper: PMC12261004
Gene lists read by software from the paper's tables and supplementary files (Rummagene). Names were converted to human gene symbols, whatever the organism studied; row order is not kept.

Column: jgo-16-03-1176.nxml-Table_1-Gene
Genes (14): DLG5, DVL2, DVL3, GORASP1, HTRA2, LIN7B, NHERF1, PARD3, PDLIM7, PSMD9, RHPN1, SNX27, STXBP4, TAX1BP3
